Paper: PMC12391809
Source: Rummagene, which extracts columns of genes from supplementary tables. Genes are given as human symbols even where the study used another organism, and not in the table's order.

Column: main.nxml-Table_1-Gene; main.nxml-Table_2-Gene; main.nxml-Table_3-Gene
Genes (5): POLR3D, POLR1C, POLR3K, POLR3B, POLR3A

Column: mmc3.xlsx-S2-HGNC_Gene_Symbol; mmc4.xlsx-ALL-Gene
Genes (13): POLR3G, POLR3K, POLR3C, POLR2F, POLR3F, POLR3GL, POLR1C, POLR3A, POLR1D, POLR3E, POLR3B, POLR3D, POLR3H
